Paper: PMC4558590
Gene lists read by software from the paper's tables and supplementary files (Rummagene). Names were converted to human gene symbols, whatever the organism studied; row order is not kept.

Column: bcj201565x1.xls-Hoja1-Gene
Caption: Click here for additional data file
Genes (11): ATM SETBP1 KRAS MYD88 BIRC3 SF3B1 NOTCH1 U2AF1 TP53 POT1 BCOR

Column: bcj201565a.nxml--Target_gen
Caption: Mutational status of TP53, ATM, NOTCH1, SF3**B**  Overall survivalTP53IgVHβ2-microglobulin ⩾2.4NOTCH1SF3B1Rai Stage >0ATM
Genes (13): BIRC3 SETBP1 KRAS TP53 POT1 MYD88 BRAF NRAS BCOR U2AF1 NOTCH1 ATM SF3B1
